Paper: PMC8046804 (part 3 of 8)
Gene lists read by software from the paper's tables and supplementary files (Rummagene). Names were converted to human gene symbols, whatever the organism studied; row order is not kept.

Column: 41467_2021_22478_MOESM11_ESM.xlsx-Del_AA-TCGA-Unnamed_26
Caption: by DNA copy-number alterations at focal level were the amplifications of ERBB2 (17q17q12), WHSC1L1 (**8**)  Supplementary Data 8
Genes (72): RANBP1, DGCR8, PI4KA, DCAF5, CECR2, C22orf39, PEX26, ATP6V1E1, SLC7A4, TBX1, UFD1, DGCR2, POTEH, TMEM121B, ZNF74, GAB4, CLDN5, SERPIND1, TUBA8, AIFM3, LZTR1, DGCR6L, ESS2, RIMBP3B, GP1BB, UBE2L3, P2RX6, XKR3, HIRA, TMEM191B, MICAL3, ADA2, KLHL22, YDJC, PPIL2, SNAP29, PRODH, RIMBP3, SDF2L1, RIMBP3C, BID, OR11H1, TANGO2, TMEM191C, HDHD5, GNB1L, COMT, RTL10, THAP7, BCL2L13, USP18, IL17RA, RTN4R, SLC25A18, TRMT2A, SLC25A1, ZDHHC8, CCDC116, HIC2, SCARF2, CCT8L2, CRKL, CDC45, MRPL40, DGCR6, TXNRD2, TSSK2, ARVCF, YPEL1, MED15, CLTCL1, GSC2

Column: 41467_2021_22478_MOESM11_ESM.xlsx-Del_AA-TCGA-Unnamed_28
Caption: by DNA copy-number alterations at focal level were the amplifications of ERBB2 (17q17q12), WHSC1L1 (**8**)  Supplementary Data 8
Genes (71): EDRF1, C10orf120, DHX32, ABRAXAS2, MMP21, CUZD1, HMX3, BCCIP, UTF1, FANK1, INPP5A, JAKMIP3, CALY, NPS, NKX6-2, BNIP3, FOXI2, DMBT1, FAM24A, DOCK1, ADGRA1, HMX2, BUB3, MKI67, PPP2R2D, CLRN3, DUX4, PWWP2B, TUBGCP2, SYCE1, FAM53B, GLRX3, PAOX, ADAM12, CFAP46, OAT, FRG2B, NKX1-2, EBF3, ZRANB1, ACADSB, ZNF511, LHPP, LRRC27, PRAP1, MTG1, EEF1AKMT2, KNDC1, CPXM2, UROS, C10orf90, GPR26, CYP2E1, CTBP2, MGMT, ECHS1, IKZF5, FAM24B, CHST15, FUOM, C10orf88, TEX36, PSTK, STK32C, PTPRE, TCERG1L, ADAM8, SPRN, VENTX, INSYN2A, DPYSL4

Column: 41467_2021_22478_MOESM11_ESM.xlsx-Del_AA-TCGA-Unnamed_29
Caption: by DNA copy-number alterations at focal level were the amplifications of ERBB2 (17q17q12), WHSC1L1 (**8**)  Supplementary Data 8
Genes (291): ABCD3, AMPD2, VCAM1, ELAPOR1, ZNF326, AHCYL1, CHD1L, GFI1, TBX15, PDE4DIP, SLC44A3, FCGR1A, COL24A1, PPM1J, GPSM2, GNAT2, MAGI3, RAP1A, GPHRB, GJA5, BOLA1, FNDC7, ATP5PB, WNT2B, NBPF11, WARS2, CD58, SSX2IP, BCL10, TRIM33, LRRC8D, SNX7, TLCD4, OLFML3, COL11A1, EEIG2, H2AC21, TAFA3, AMY2A, DDAH1, KCND3, TXNIP, DCLRE1B, FNBP1L, DPYD, VAV3, ABCA4, SASS6, ZNF697, BARHL2, ARHGAP29, NBPF4, GBP3, NTNG1, ANKRD34A, SV2A, TRIM45, PPIAL4C, RBM15, AMY2B, ALX3, PKN2, H2AC20, GNAI3, GSTM1, PLPPR4, GDAP2, AMY1B, DIPK1A, AMIGO1, REG4, GLMN, ODF2L, PRMT6, HAO2, SORT1, ST7L, PROK1, TGFBR3, MOV10, EVI5, RBMXL1, CFAP276, GSTM4, ADORA3, TLCD4-RWDD3, KCNA10, RSBN1, VANGL1, DPH5, WDR77, NBPF9, DR1, SYCP1, CAPZA1, TMEM167B, CHI3L2, PRKACB, C1orf52, DNASE2B, EPHX4, RPF1, AMPD1, HMGCS2, ACP6, PSRC1, KCNC4, MAN1A2, AMY1C, CD101, CCN1, NBPF15, OLFM3, TSHB, PEX11B, HSD3B1, AKNAD1, GBP1, LPAR3, PPIAL4A, PLPPR5, SF3B4, SYDE2, CTBS, BCL9, RPAP2, H3C15, SLC30A7, AMY1A, H2BC21, SLC71A1, KYAT3, GPHRA, HS2ST1, CD53, STXBP3, CNN3, MAB21L3, H4C15, GSTM5, PALMD, EPS8L3, PDZK1, INKA2, S1PR1, CLCA2, FRRS1, GPR61, H2BC18, LIX1L, RTCA, KCNA2, WDR47, PHGDH, BCAR3, CLCA4, BRDT, GSTM3, AP4B1, CD2, IGSF3, CYB561D1, RUMY4, ATP1A1, FMO5, ITGA10, SAMD13, NBPF14, HFM1, TAF13, CLCC1, LRIF1, PPIAL4D, ANKRD35, HSD3B2, LRRC39, HIPK1, SLC16A4, HENMT1, RNF115, SLC25A24, ZNHIT6, C1orf146, DRAM2, RUMY2, RWDD3, TTLL7, LRRC8B, RPL5, H2AC18, NHLH2, AGL, SRGAP2B, SLC6A17, HJV, POLR3GL, PTBP2, SYT6, DENND2C, ZNF644, CTTNBP2NL, NOTCH2, UBL4B, CIMAP3, H3C14, DNAI3, CEPT1, WDR3, DNTTIP2, GTF2B, NBPF10, PTGFRN, NBPF6, MTMR11, PSMA5, BTBD8, CHIA, GCLM, CCDC18, LRIG2, SLC22A15, SPAG17, PHTF1, CSDE1, GBP7, GPR88, VTCN1, PRKAB2, MCOLN3, H2AC19, GBP5, CSF1, H4C14, ADAM30, SLC16A1, GBP2, GSTM2, SLC35A3, CELSR2, TRMT13, C1orf162, GBP6, TMED5, PPIAL4F, CDC14A, TENT5C, F3, PPIAL4E, BCAS2, DENND2D, MYBPHL, NUDT17, TTF2, GJA8, DDX20, SH3GLB1, ALG14, PPIAL4G, CD160, DBT, OVGP1, PTPN22, KCNA3, PRPF38B, NGF, NRAS, SEC22B, RHOC, H3C13, RBM8A, CASQ2, CDC7, SYPL2, TSPAN2, MTF2, LMO4, LRRC8C, PIAS3, RNPC3, ADGRL2, POLR3C, ATXN7L2, MCOLN2, STRIP1, GBP4, GNG5, EXTL2, CLCA1, SIKE1, LAMTOR5, BCL2L15

Column: 41467_2021_22478_MOESM11_ESM.xlsx-Del_AA-TCGA-Unnamed_30
Caption: by DNA copy-number alterations at focal level were the amplifications of ERBB2 (17q17q12), WHSC1L1 (**8**)  Supplementary Data 8
Genes (196): SIAH3, ALOX5AP, NUP58, RFC3, ATP7B, LPAR6, FLT3, EXOSC8, CDK8, PSPC1, PRR20A, PDS5B, NHLRC3, LHFPL6, NAA16, PRR20D, LCP1, CKAP2, ATP8A2, GPR12, TSC22D1, KBTBD6, HSPH1, PROSER1, CCDC169-SOHLH2, CCNA1, DNAJC15, WDFY2, ALG5, NEK3, PAN3, RCBTB2, CBY2, PCDH20, PCDH9, CYSLTR2, KCTD4, MICU2, TDRD3, FAM124A, RNASEH2B, SKA3, TTL, ZMYM5, GTF2F2, VWA8, PCDH8, IFT88, FRY, CSNK1A1L, CAB39L, FREM2, POLR1D, DHRS12, RNF6, SGCG, SPART, PRR20E, PABPC3, N4BP2L1, NUFIP1, ZDHHC20, SUGT1, B3GLCT, TUBA3C, CNMD, ITM2B, EEF1AKMT1, THSD1, FLT1, SLC46A3, SLC25A30, USPL1, KCNRG, TEX26, DCLK1, UFM1, TRIM13, ARL11, MLNR, SETDB2, CRYL1, CDADC1, HNRNPA1L2, MAB21L1, CPB2, TRPC4, LACC1, MTRF1, SPRYD7, XPO4, MTMR6, WBP4, FOXO1, MTUS2, MPHOSPH8, BRCA2, LATS2, ESD, EPSTI1, LNX2, TMEM272, ZC3H13, GJB2, PRR20B, PDX1, INTS6, SLC25A15, RB1, ELF1, GTF3A, KBTBD7, OLFM4, PCDH17, LRCH1, MRPS31, FAM216B, EBPL, GPALPP1, COG6, STOML3, DGKH, AMER2, ERICH6B, GJB6, CDX2, MED4, KL, RUBCNL, TNFRSF19, IL17D, SUPT20H, RCBTB1, SLC7A1, GSX1, SERPINE3, FNDC3A, KATNAL1, NEK5, USP12, RASL11A, SERP2, PRR20C, SHISA2, RFXAP, CCDC122, PARP4, URAD, DLEU7, MEDAG, SUCLA2, ENOX1, POMP, GJA3, AKAP11, NBEA, UBL3, NUDT15, KPNA3, STARD13, RNF17, SMAD9, ZMYM2, SPATA13, HTR2A, POSTN, ATP12A, CCDC169, N4BP2L2, RXFP2, HMGB1, CPAP, DIAPH3, WASF3, C1QTNF9, FGF9, RGCC, UTP14C, RPL21, PHF11, SAP18, COG3, ALG11, TNFSF11, MTIF3, ZAR1L, C1QTNF9B, MRPL57, SACS, SERTM1, CCDC70, SOHLH2, TPT1, TPTE2, MIPEP, VPS36

Column: 41467_2021_22478_MOESM11_ESM.xlsx-Del_AA-TCGA-Unnamed_31
Caption: by DNA copy-number alterations at focal level were the amplifications of ERBB2 (17q17q12), WHSC1L1 (**8**)  Supplementary Data 8
Genes (202): RGS14, FAM193B, TRIM52, UIMC1, DCTN4, F12, SMIM3, THOC3, DUSP1, SH3PXD2B, PTTG1, C5orf52, CNOT6, EFCAB9, SLU7, TTC1, WWC1, PANK3, ZFP2, ANXA6, RNF44, C5orf47, KCNIP1, ATP10B, FAM114A2, PRELID1, ZNF354C, LTC4S, SLC36A1, LMAN2, TBC1D9B, C5orf58, GEMIN5, NUDCD2, CNOT8, GABRB2, SAP30L, B4GALT7, FNDC9, HIGD2A, HNRNPH1, RARS1, GARIN3, LARP1, TSPAN17, PWWP2A, OR4F3, RNF130, MFAP3, CBY3, PFN3, OR4F29, SLC36A3, IRGM, GMCL2, GM2A, TRIM7, GFPT2, TENM2, ATP6V0E1, INSYN2B, GALNT10, ZNF346, MAPK9, SCGB3A1, CPEB4, CCNJL, TLX3, ZNF300, ZFP62, THG1L, CCDC69, ADAMTS2, GABRG2, GRM6, BTNL9, MYOZ3, FLT4, ADRA1B, BTNL8, GLRA1, DOK3, RUFY1, MRPL22, NSD1, DDX41, SIMC1, CPLX2, ZBED8, TMED9, TRIM41, RAB24, ATOX1, MSX2, LCP2, GABRA6, DBN1, ITK, NPM1, ZNF354A, EBF1, CLINT1, CCNG1, NEURL1B, PRR7, COL23A1, STC2, RNF145, NSG2, GPX3, KIAA1191, CANX, MAT2B, HAVCR1, GABRP, RACK1, BNIP1, ZNF354B, SOX30, LSM11, DOCK2, C1QTNF2, DRD1, OR2Y1, FOXI1, OR4F16, BOD1, CDHR2, SLC34A1, SGCD, TNIP1, FBLL1, RANBP17, UBTD2, SQSTM1, FGF18, EIF4E1B, RPS14, MGAT4B, HK3, IL12B, HAVCR2, NMUR2, UNC5A, RMND5B, ADAM19, MRNIP, PROP1, CLK4, ZNF879, STK10, HNRNPAB, SFXN1, MXD3, UBLCP1, SLIT3, BTNL3, MAML1, ERGIC1, SPARC, SPDL1, PPP1R2B, CLTB, NKX2-5, HAND1, FAF2, FGFR4, FABP6, TIMD4, GPRIN1, HRH2, KCNMB1, PDLIM7, GRK6, MGAT1, GABRA1, KIF4B, SYNPO, CREBRF, N4BP3, FAT2, OR2V2, HMMR, CYFIP2, GRIA1, ARL10, SLC36A2, ZNF454, PHYKPL, FBXW11, NDST1, RPL26L1, NIPAL4, NOP16, FAM153A, NHP2, SNCB, FAXDC2, RBM22, RASGEF1C, MED7, G3BP1

Column: 41467_2021_22478_MOESM11_ESM.xlsx-Del_AA-TCGA-Unnamed_33
Caption: by DNA copy-number alterations at focal level were the amplifications of ERBB2 (17q17q12), WHSC1L1 (**8**)  Supplementary Data 8
Genes (30): DUSP16, PRR4, TAS2R14, TAS2R31, TAS2R20, CREBL2, PRH1, PRB2, CDKN1B, TAS2R9, PRB3, PRH2, BCL2L14, TAS2R19, ETV6, TAS2R50, GPR19, TAS2R42, BORCS5, TAS2R10, TAS2R7, MANSC1, PRB1, PRB4, TAS2R30, TAS2R43, LRP6, TAS2R8, TAS2R13, TAS2R46

Column: 41467_2021_22478_MOESM11_ESM.xlsx-Del_AA-TCGA-Unnamed_34
Caption: by DNA copy-number alterations at focal level were the amplifications of ERBB2 (17q17q12), WHSC1L1 (**8**)  Supplementary Data 8
Genes (84): POLDIP3, CIMAP1B, PPARA, PARVB, ADM2, MAPK11, TSPO, CRELD2, PNPLA5, MOV10L1, PKDREJ, SCUBE1, GTSE1, ARFGAP3, TTLL1, PRR5-ARHGAP8, NFAM1, PNPLA3, TRMU, SYCE3, PLXNB2, EFCAB6, HDAC10, SCO2, IL17REL, TRABD, WNT7B, PPP6R2, SELENOO, PACSIN2, TTLL12, CYB5R3, SMC1B, RRP7A, NCAPH2, MAPK8IP2, DENND6B, PHF21B, PANX2, ALG12, MAPK12, ARSA, RTL6, CPT1B, TTC38, PIM3, MCAT, NUP50, CELSR1, ARHGAP8, LMF2, CDPF1, A4GALT, BRD1, FBLN1, SHANK3, MLC1, ZBED4, SIRAL2, SAMM50, PARVG, TAFA5, RABL2B, SBF1, MPPED1, KIAA0930, KLHDC7B, MIOX, SHISAL1, ATP5MGL, SULT4A1, TUBGCP6, TBC1D22A, TYMP, SERHL2, ACR, GRAMD4, RIBC2, PRR5, UPK3A, CHKB, CERK, BIK, ATXN10

Column: 41467_2021_22478_MOESM11_ESM.xlsx-Del_AA-TCGA-Unnamed_35
Caption: by DNA copy-number alterations at focal level were the amplifications of ERBB2 (17q17q12), WHSC1L1 (**8**)  Supplementary Data 8
Genes (244): FBXO16, TOX, CYP7A1, TTPA, CCDC25, PRDM14, DNAJC5B, MCMDC2, PLEKHA2, RNF170, ADRB3, BPNT2, TACC1, BIN3, FAM110B, STC1, PBK, AP3M2, CHD7, GFRA2, DUSP4, CLXN, BAG4, TRAM1, NSD3, EXTL3, DOCK5, BRF2, ARFGEF1, GDAP1, PIWIL2, LETM2, RDH10, ELOC, CLU, WRN, NKAIN3, PLPP5, POTEA, XPO7, ZNF703, EYA1, ADAM32, TNFRSF10B, HMBOX1, POMK, MTFR1, HR, CEBPD, PTK2B, NEFM, LGI3, SGK3, SDCBP, MCM4, XKR4, C8orf44-SGK3, EGR3, PHYHIP, LACTB2, DKK4, TTI2, TCEA1, CLVS1, THAP1, HOOK3, CA8, FGFR1, DCTN6, STMN4, PRKDC, ST18, UBE2W, ESCO2, YTHDF3, PREX2, R3HCC1, SBSPON, KIF13B, RNF122, PPP1R42, GSR, DMTN, LOXL2, SLC25A37, LY96, XKR9, CCAR2, SLCO5A1, NEFL, IKBKB, PLAG1, LSM1, SDR16C5, REEP4, RAB2A, PURG, ELP3, GNRH1, DUSP26, UNC5D, ADAMDEC1, SULF1, KAT6A, PNOC, TRPA1, GGH, PDLIM2, GOT1L1, STAU2, CHMP7, IDO2, HGSNAT, ADAM28, ADHFE1, MOS, TCF24, RPS20, RGS20, NUDT18, ENTPD4, VCPIP1, TRIM55, PEBP4, CHRNA6, ANK1, INTS9, PPP2R2A, RP1, POLB, VDAC3, TRIM35, UBXN2B, MAK16, ASH2L, ALKAL1, LEPROTL1, NUGGC, CHRNA2, TNFRSF10A, FHIP2B, ADGRA2, KCNB2, LYN, CHRNB3, TGS1, NPM2, NKX2-6, SNTG1, BNIP3L, PLPBP, JPH1, ATP6V1H, KCTD9, HTRA4, COPS5, GOLGA7, CRH, CSPP1, RPL7, PLAT, ERLIN2, TMEM68, STAR, C8orf34, NCOA2, PDE7A, BHLHE22, EBF2, UBXN8, SCARA5, PENK, TNFRSF10C, NRG1, TEX15, NPBWR1, SLC39A14, SPIDR, ASPH, CPA6, PPDPFL, KCNU1, CYP7B1, ADAM2, SLC20A2, ZNF395, LYPLA1, EPHX2, NKX6-3, FGF17, NSMAF, C8orf58, POFUT3, ADAM18, FNTA, SARAF, SFRP1, NKX3-1, PCMTD1, GTF2E2, GINS4, PPP3CC, MSC, TMEM70, CHCHD7, MRPL15, TCIM, SORBS3, SOX17, ADRA1A, SCARA3, TNFRSF10D, UBE2V2, MYBL1, DOK2, ADAM7, RB1CC1, PPP2CB, IDO1, PXDNL, PNMA2, SFTPC, POLR3D, RBPMS, RHOBTB2, TM2D2, ARMC1, RAB11FIP1, BMP1, RRS1, SNAI2, SMIM19, EIF4EBP1, ADAM9, CDCA2, FZD3, DPYSL2, GPAT4, ZMAT4, VXN, DDHD2, TERF1, OPRK1, MBOAT4

Column: 41467_2021_22478_MOESM11_ESM.xlsx-Del_AA-TCGA-Unnamed_36
Caption: by DNA copy-number alterations at focal level were the amplifications of ERBB2 (17q17q12), WHSC1L1 (**8**)  Supplementary Data 8
Genes (279): APLF, KRCC1, GKN2, ANTXR1, BMP10, MOGS, WDPCP, PUS10, RGPD4, REV1, ANXA4, C2orf81, UNC50, DCTN1, THNSL2, MRPL30, C2orf78, CD8A, CIAO1, CD207, AUP1, GPR45, PAIP2B, TACR1, EDAR, RAB11FIP5, MOB1A, VAMP8, SLC5A7, TGFBRAP1, SLC67A2, FBXO41, TMSB10, CAPG, IL18R1, STARD7, ASTL, INO80B, PAPOLG, DYSF, ANKRD23, PNO1, PTCD3, TEX261, C2orf42, REG1A, SFTPB, PROKR1, COA5, SNRPG, KCNIP3, UGP2, SNRNP200, MRPS9, AFTPH, EMX1, POLE4, CREG2, ASPRV1, KCMF1, RGPD2, M1AP, DNAH6, SEMA4F, SFXN5, TBC1D8, TLX2, ZNF2, USP39, TXNDC9, SERTAD2, USP34, ANKRD53, RMND5A, DUSP11, LRRTM4, LMAN2L, DUSP2, UXS1, PLGLB2, TEKT4, RANBP2, TCF7L1, ADD2, MAP4K4, ARID5A, EGR4, FOXI3, CHMP3, CTNNA2, PELI1, ADRA2B, SUCLG1, RNF149, MRPL53, FAHD2A, NMS, GPAT2, LGALSL, LIPT1, SMYD5, B3GNT2, ECRG4, TSGA10, TMEM131, XPO1, RPL31, GCC2, TGOLN2, FBXO48, HTRA2, MAL, RNF181, PCGF1, RFX8, ANKRD36B, NCAPH, TPRKB, CNOT11, CCDC142, CNGA3, C2orf68, DGUOK, NAT8, TMEM150A, REG3A, C2orf15, GKN1, MRPS5, DEMA1, RTKN, FER1L5, DQX1, WDR54, REL, ANKRD36, FAM178B, POU3F3, EHBP1, NAGK, RETSAT, STAMBP, MCEE, EIF5B, GCFC2, ST6GAL2, REG1B, PLEK, DOK1, NFU1, CEP68, CD8B, VAMP5, MEIS1, VPS54, ARHGAP25, SLC9A2, NCK2, MRPL19, EIF2AK3, GFPT1, SH2D6, MDH1, AFF3, TTC31, MRPL35, SLC9A4, LYG1, PDCL3, MTHFD2, EXOC6B, GGCX, IL33R, REG3G, SNRNP27, OTX1, LYG2, GNLY, TET3, TGFA, CLEC4F, IL1R2, RNF103-CHMP3, ATOH8, PROM2, FIGLA, TRIM43B, SANBR, CCT7, HK2, LRRTM1, MAT2A, ACTR2, FHL2, SLC1A4, RGPD3, LBX2, TMEM182, POLR1A, SLC4A5, ANKRD39, PEX13, RNF103, CRACDL, SPRED2, CNNM4, CCDC138, PPP3R1, AAK1, ST3GAL5, WBP1, PRADC1, TMEM127, IL18RAP, IL36R, ELMOD3, PCYOX1, NOTO, ACTG2, RGPD1, ALMS1, MPHOSPH10, LONRF2, CNRIP1, IMMT, ZNF514, BCL11A, TIA1, LIMS1, ATP6V1B1, C1D, FAHD2B, TRABD2A, ACTR1B, BOLA3, SULT1C2, CYP26B1, ITPRIPL1, VAX2, TRIM43, MXD1, PLGLB1, PCBP1, CNNM3, FAM161A, NEURL3, INPP4A, NPAS2, EVA1A, VWA3B, RAB1A, MITD1, ETAA1, SPR, LOXL3, REEP1, KANSL3, SPMIP9, TMEM17, IL1R1, RPIA, SEMA4C, SULT1C3, COX5B, KDM3A, ZNF638, ZAP70, GMCL1, CCT4, SH3RF3, CHST10, SULT1C4, TIMCC, TSLIG2, DNAAF10, COMMD1, SMYD1, MGAT4A, FABP1

Column: 41467_2021_22478_MOESM11_ESM.xlsx-Del_AA-TCGA-Unnamed_37
Caption: by DNA copy-number alterations at focal level were the amplifications of ERBB2 (17q17q12), WHSC1L1 (**8**)  Supplementary Data 8
Genes (148): ZNF839, PAPOLA, HSP90AA1, ZC3H14, CINP, UNC79, TEX22, EML1, WARS1, TRMT61A, BRF1, PLD4, GALC, TNFAIP2, AMN, MOAP1, CEP170B, CKB, C14orf132, SERPINA10, GOLGA5, DEGS2, BEGAIN, CHGA, RIN3, TC2N, GSC, ZBTB42, EML5, PPP4R3A, EXOC3L4, SERPINA12, XRCC3, TDP1, ATXN3, BTBD7, PSMC1, CPSF2, AKT1, EVL, NUDT14, CCDC88C, FOXN3, TCL1B, ASPG, SERPINA11, GPR132, IFI27L1, DIO3, CCDC197, BTBD6, SPATA7, DLK1, MARK3, CCDC85C, BDKRB2, RPS6KA5, TEDC1, AHNAK2, ASB2, ITPK1, TTC8, SETD3, HHIPL1, IFI27L2, LYSET, PTPN21, DYNC1H1, TRAF3, MTA1, PPP2R5C, SERPINA9, ATG2B, SLC25A47, WDR20, SERPINA6, YY1, PPP1R13B, GPR68, SERPINA1, NDUFB1, TDRD9, TMEM179, DDX24, CALM1, CLMN, ATP5MJ, OTUB2, C14orf180, ADSS1, SEL1L, SERPINA5, DICER1, PACS2, CLBA1, TRIP11, CYP46A1, CDCA4, COA8, FBLN5, LGMN, EIF5, COX8C, GON7, MOK, ZFYVE21, IFI27, TCL1A, CDC42BPB, UBR7, NRDE2, RTL1, VRK1, ANKRD9, TMEM121, KCNK10, SIVA1, KLC1, RCOR1, KCNK13, SLC25A29, FAM181A, TTC7B, GLRX5, KIF26A, INF2, BDKRB1, CRIP1, SERPINA3, CRIP2, GSKIP, FLRT2, TECPR2, WDR25, BCL11B, SLC24A4, SYNE3, BAG5, CATSPERB, DGLUCY, JAG2, SERPINA4, GPR65, PRIMA1, PPP4R4, EFCAB11, AK7, CCNK

Column: 41467_2021_22478_MOESM11_ESM.xlsx-Del_AA-TCGA-Unnamed_38
Caption: by DNA copy-number alterations at focal level were the amplifications of ERBB2 (17q17q12), WHSC1L1 (**8**)  Supplementary Data 8
Genes (416): LRRC2, GADL1, DNAH1, CISH, CPNE9, RFTN1, MUSTN1, MKRN2, ANKRD28, POMGNT2, TLR9, CCR8, CRELD1, DNAH12, UBA7, THUMPD3, RASSF1, ZNF660, PRSS50, CSRNP1, METTL6, DLEC1, LMCD1, MST1, TMA7, SLC4A7, TCTA, C3orf18, MON1A, CELSR3, BHLHE40, TADA3, P4HTM, NEK10, FBXL2, COL7A1, KIF9, ATG7, JAGN1, TNNC1, HACL1, ARIH2, ERC2, ZNF385D, TSEN2, LRRN1, CNTN6, KRABD1, RAD54L2, TRANK1, SLC38A3, CAPN7, LRTM1, IL17RD, SMARCC1, TTC21A, INKA1, ZNF620, XCR1, KLHL40, CCR4, IQCF1, TMEM42, IP6K2, PDE12, CRBN, AMIGO3, RBM5, FAM194C, TRIM71, TMEM43, TATDN2, HYAL3, SNRK, CRIPTO, HRH1, EAF1, ITIH4, CCR5, ATP2B2, ATRIP, XYLB, ABHD14A, TIMP4, ENTPD3, UCN2, GPR62, NPRL2, SYN2, SCN10A, NDUFAF3, MANF, GNAI2, NCKIPSD, HYAL1, SELENOK, COLQ, HHATL, IL17RC, CHCHD4, WNT7A, TMEM115, ABHD14A-ACY1, CMTM7, CDHR4, LHFPL4, PLXNB1, SCN5A, OXSM, GORASP1, CYP8B1, CIDEC, TREX1, SPINK8, PLCL2, TRAK1, MTMR14, UQCC5, GALNT15, IQCF2, FBXW12, KLHL18, MST1R, CCK, SEMA3G, PBRM1, CLEC3B, CCR9, HESX1, RPUSD3, TOPAZ1, ABHD5, TEX264, BRK1, SLC22A13, RFT1, PTPN23, EFHB, KCNH8, NKTR, CNTN4, RRP9, DAG1, HIGD1A, ULK4, IQSEC1, HEMK1, MYRIP, SLC6A1, LSM3, SS18L2, IL17RB, SLC26A6, NR2C2, VHL, ACY1, PFKFB4, EMC3, RPL14, TMEM158, LARS2, WDR48, DALRD3, USP19, TOP2B, WNT5A, IL5RA, GRIP2, RHOA, CCDC12, NKIRAS1, KLHDC8B, GLYCTK, GPX1, IQCF5, ZBTB47, BTD, SGO1, FANCD2OS, NT5DC2, IMPDH2, CDCP1, BSN, GNAT1, TMPPE, SCN11A, TBC1D5, FANCD2, EXOG, ARPC4, UBE2E2, ZCWPW2, RNF123, STAC, SLC6A11, MLH1, FBLN2, TUSC2, RBMS3, ZNF197, PRKAR2A, SUSD5, SRGAP3, CCDC71, GLT8D1, KIF15, LIMD1, CCDC174, STT3B, PLCD1, CMC1, PARP3, SEMA3F, ALS2CL, TGM4, ZNF860, CHDH, ELP6, CACNA1D, PDCD6IP, ARPP21, FGD5, CCDC51, NME6, RAD18, ITPR1, ARPC4-TTLL3, DOCK3, RARB, IHO1, PHF7, SETD5, CNOT10, LAMB2, SLC25A38, UBE2E1, LTF, CHL1, ZDHHC3, NR1D2, ZNF621, RPL15, CMTM6, NISCH, C3orf62, GASK1A, OXSR1, TCAIM, KIAA1143, GNL3, ZNF35, UBP1, RPL32, SCAP, HYAL2, USP4, THRB, CMTM8, XIRP1, ACTR8, ARF4, XPC, KAT2B, TMEM40, SHISA5, OGG1, MAPKAPK3, CAMP, ASB14, CTDSPL, EIF1B, DAZL, DHX30, GMPPB, PTH1R, CACNA2D3, SATB1, GOLGA4, ZNF445, ZNF502, MYL3, CRTAP, SLC6A20, OSBPL10, MOBP, RAF1, MRPS25, CCDC13, GRM7, TASOR, OXNAD1, TWF2, ZMYND10, ARHGEF3, SLMAP, ITIH3, DCLK3, SACM1L, STIMATE-MUSTN1, GRM2, GPD1L, SPCS1, HDAC11, SLC22A14, STAB1, SPATA12, EDEM1, RBM15B, ACVR2B, TMEM89, TKT, CCDC66, SEC22C, LZTFL1, NBEAL2, RTP3, PPM1M, CAV3, DENND6A, CSPG5, DYNC1LI1, LRRFIP2, PPARG, ZNF619, DCAF1, TRAIP, TTLL3, SFMBT1, BRPF1, EXOSC7, PRRT3, CCRL2, IQCF6, IL17RE, WDR82, CDC25A, LYZL4, WDR6, CACNA2D2, TMIE, SLC25A20, CAMKV, SEMA3B, CCR3, GLB1, ALAS1, SUMF1, SH3BP5, VILL, DUSP7, APPL1, EOMES, EPM2AIP1, ITGA9, ZNF501, QRICH1, LSMEM2, VIPR1, APEH, ANO10, SSUH2, IP6K1, CCR2, AMT, TAMM41, CAMK1, IRAK2, SETMAR, ACAA1, SLC6A6, ABHD14B, CX3CR1, PP2D1, UQCRC1, RAB5A, FLNB, ITIH1, TRNT1, CYB561D2, CCR1, CAND2, BAP1, LRRC3B, FYCO1, NUP210, DPH3, CLASP2, ARL8B, RBM6, NICN1, CXCR6, ZKSCAN7, ZNF662, MYD88, GHRL, RPSA, OXTR, SEC13, TGFBR2, RPL29, DCP1A, SETD2, CTNNB1, MAP4, PRKCD, STIMATE, POC1A, PCBP4, NGLY1, NEK4, IQCF3, AZI2, ZNF589, IFRD2, RBSN, VGLL4

Column: 41467_2021_22478_MOESM11_ESM.xlsx-Del_AA-TCGA-Unnamed_39
Caption: by DNA copy-number alterations at focal level were the amplifications of ERBB2 (17q17q12), WHSC1L1 (**8**)  Supplementary Data 8
Genes (116): PTP4A3, NAPRT, ZNF707, KHDRBS3, ASAP1, ADGRB1, ZNF696, FBXL6, CYRIB, OC90, TONSL, ADCK5, SLURP1, EPPK1, LRRC14, ZNF250, COL22A1, CYP11B2, GSDMC, PARP10, SLC45A4, TOP1MT, SCRIB, ZNF34, TRAPPC9, LY6E, LYPD2, ZFP41, COMMD5, DGAT1, PPP1R16A, THEM6, PSCA, LYNX1, SLC33A2, MAPK15, EXOSC4, ARC, SPATC1, GPR20, MAFA, PTK2, EFR3A, CYC1, HHLA1, GPT, DNAAF11, RECQL4, MROH1, PLEC, JRK, ZNF517, TIGD5, SHARPIN, LRRC24, CHRAC1, OPLAH, GSDMD, HGH1, SLC52A2, ZNF623, SACK1H, ZNF16, AGO2, ST3GAL1, KCNK9, HSF1, RHPN1, ZC3H3, MYC, CPSF1, CYP11B1, PUF60, FOXH1, BOP1, SLC39A4, NRBP2, LY6H, C8orf33, WDR97, LY6D, CATSPERQ, ZNF7, GPAA1, CCN4, SCRT1, NDRG1, CCDC166, PYCR3, KIFC2, C8orf82, ZFAT, ZNF251, GFUS, RPL8, MROH6, DENND3, MAF1, GPIHBP1, ZFTRAF1, VPS28, PHF20L1, GML, GRINA, GLI4, SCX, LY6K, KCNQ3, TG, TSNARE1, FAM135B, ARHGAP39, ADCY8, EEF1D, SLA, TMEM71

Column: 41467_2021_22478_MOESM11_ESM.xlsx-Del_AA-TCGA-Unnamed_40
Caption: by DNA copy-number alterations at focal level were the amplifications of ERBB2 (17q17q12), WHSC1L1 (**8**)  Supplementary Data 8
Genes (53): DMRT1, TYRP1, TPD52L3, RFX3, DMRT3, RLN2, SPATA6L, SLC1A1, CNTLN, ZDHHC21, UHRF2, KCNV2, RIC1, LURAP1L, PDCD1LG2, PLPP6, RANBP6, RLN1, IL33, CD274, INSL6, DMRT2, KDM4C, FOXD4, TTC39B, NFIB, PSIP1, FREM1, VLDLR, DOCK8, CDC37L1, RCL1, WASHC1, GLIS3, INSL4, GLDC, ZNG1A, DMAC1, BRD10, PTPRD, PLGRKT, PUM3, SMARCA2, ERMP1, CER1, JAK2, BNC2, MLANA, AK3, SNAPC3, CCDC171, KANK1, MPDZ

Column: 41467_2021_22478_MOESM11_ESM.xlsx-Del_AA-TCGA-Unnamed_41
Caption: by DNA copy-number alterations at focal level were the amplifications of ERBB2 (17q17q12), WHSC1L1 (**8**)  Supplementary Data 8
Genes (593): SOST, DHX40, PIGS, KRT15, MLLT6, ARHGAP27, PPM1E, DBF4B, PSMD11, TMEM98, HNF1B, LSM12, FAM171A2, STH, UBTF, LRRC37B, ITGA3, ZPBP2, GSDMB, TBC1D3G, CDK12, KRTAP9-9, KRTAP2-4, RAPGEFL1, NUFIP2, EPN3, NATD1, MED9, TBC1D3, ITGA2B, CCT6B, SLC35G3, CCL4L2, TMEM100, P3H4, GOSR1, TOM1L2, STAT5B, LGALS9C, SLC4A1, LRRC46, MAP2K3, ETV4, KCNH4, EFCAB5, RPL23, SLFN5, SUPT4H1, NF1, CCL3L3, KRT25, TOP2A, ARL5C, MIEN1, ARL17B, SCRN2, TMUB2, BECN1, HOXB4, MPRIP, TAF15, C17orf75, TTC19, STAT3, ADAP2, KRTAP4-3, IKZF3, DHRS11, SLC47A1, KAT2A, CDC27, MEOX1, WIPF2, HS3ST3B1, FLCN, CA10, CCL8, SPECC1, EFCAB13, DHRS7B, LIG3, ULK2, RUNDC3A, KRTAP4-9, PSMC3IP, SKAP1, KRT32, ABCC3, SGCA, KRTAP1-1, TOB1, SPMAP1, SRCIN1, SEPTIN4, KRTAP17-1, MRM1, NAGS, EFTUD2, HDAC5, KAT7, KRTAP4-5, ARL17A, CNTNAP1, GPR179, RHBDL3, HOXB7, KRTAP4-12, KRTAP9-1, TMEM132E, HEATR9, SP2, SP6, MYO19, RSAD1, TVP23C-CDRT4, TRPV2, LUC7L3, HOXB9, CBX1, GJC1, PIGL, SDF2, KRT31, SLC25A39, HSD17B1, NAGLU, LRRC37A2, GAST, TMEM106A, SMCR8, PRAC2, SLFN11, MAP3K14, KRT13, PSMD3, CORO6, MSL1, SMARCE1, KRT38, RAB34, LRRC37A, TBC1D3B, TRIM37, PLEKHM1, ODAD4, CAVIN1, COASY, PIP4K2B, RNF135, KRTAP16-1, SPATA32, KRTAP9-8, RND2, XYLT2, CRYBA1, EVPLL, KRTAP1-3, G6PC1, RAD51D, ACLY, FLII, GHDC, ANKFN1, NR1D1, CCL3L1, HROB, BLTP2, WNT9B, MYO1D, HAP1, FAM222B, CCR7, NT5M, COX11, HOXB8, KRT35, CCL2, ERBB2, PRR15L, LLGL1, HOXB6, KRT222, KRTAP3-2, CLTC, IGFBP4, PPY, CACNB1, PRR11, HLF, NT5C3B, UBE2Z, CCL14, TTLL6, ZNF830, STAT5A, C17orf78, RAB11FIP4, TMEM97, PNMT, ANKRD13B, KRT24, SKA2, BLMH, VMA12, FOXO3B, TBC1D3C, KRT39, TBC1D28, LRRC3C, TMEM11, CCL18, CCL11, HSPB9, KRTAP1-5, CSF3, TRIM25, KRT34, RPL27, UBB, PHB1, CCDC144A, MBTD1, CDK5R1, ALDH3A2, KRTAP2-2, VTN, ALKBH5, PPP1R1B, NLK, MRPL27, LHX1, ZNF207, GNGT2, KRTAP3-3, VEZF1, NFE2L1, KRTAP9-4, KRT40, VMP1, CENPV, POLDIP2, TLCD1, ZNF385C, SLFN13, ARHGAP23, RUNDC1, LYRM9, MMD, SAMD14, TNS4, DLX3, KRT20, CDC6, ACBD4, CCL1, YPEL2, KCNJ18, KRTAP9-2, COPS3, CCL5, KRTAP4-4, CDRT15, DUSP14, ITGB3, CCL4, PGBDF, CNP, PCTP, OSBPL7, GPATCH8, MED1, MTMR4, NEK8, UNC45B, ANKRD40CL, KRT16, SREBF1, ABHD15, SCPEP1, ATP5MC1, RDM1, GOSR2, ALDH3A1, NSRP1, CCDC43, MYO18A, GRAPL, VPS25, TCAP, KRT23, THRA, MEIOC, CCL3, STAC2, DHX58, CFAP97D1, ATPAF2, ABI3, CPD, BRCA1, SPACA3, SUZ12, RHOT1, PRAC1, EZH1, KRTAP4-7, ACACA, OR4D2, TRIM16, COPRS, CCL23, ADAM11, DYNLL2, SACK1G, ZNF624, DNAJC7, B4GALNT2, UTP6, NOS2, PEX12, PLCD3, DCAKD, SNF8, SLFN12L, SLC47A2, RAD51C, WSB1, GID4, FMNL1, HOXB2, GGNBP2, C1QL1, HEXIM2, MIEF2, TOP3A, PHOSPHO1, ERAL1, NBR1, PNPO, EPX, LYZL6, JUP, NME1-NME2, COL1A1, CUEDC1, KRTAP4-8, COA3, NMT1, SLC13A2, PSME3, RNF43, EVI2B, PEMT, ATP6V0A1, FLOT2, PYY, OMG, SMG8, RNF112, KRT36, TNFRSF13B, TOM1L1, NXPH3, DNAAF19, TEX14, CCL4L1, DGKE, SSH2, RAMP2, AOC3, KRT26, TBC1D3F, UNC119, ADORA2B, WNT3, CCL7, ALDOC, DHX8, ZNF652, IFT20, HEXIM1, DRG2, SPAG5, CACNA1G, COIL, WFIKKN2, SLC35B1, RAB5C, RAI1, ATXN7L3, KRTAP9-3, RASL10B, CNTD1, IGF2BP1, AKAP10, LPO, STARD3, KRT37, HOXB3, MFAP4, KRTAP2-1, CRHR1, HOXB13, ORMDL3, CASC3, CALCOCO2, SPAG9, KRT10, MPP3, DUSP3, ATAD5, AOC2, SLFN14, SOCS7, TUBG1, RARA, EME1, AKAP1, EPOP, AP2B1, LRRC59, SLC5A10, G6PC3, KRT14, LASP1, HCRT, TBX21, ASIC2, PLD6, TP53I13, CISD3, KRT33A, SYNRG, GDPD1, PIGW, UTP18, TEFM, GAS2L2, CCR10, PCGF2, MAPT, PMP22, KRT17, FNDC8, PGAP3, RASD1, SEZ6, RETREG3, NKIRAS2, FKBP10, SPATA20, TAOK1, FAM117A, KRTAP4-1, KLHL11, PLXDC1, MPO, LRRC75A, MSI2, ZSWIM7, ANKRD40, IFI35, EIF1, FBXW10B, SNX11, ZNF286A, TRAF4, TBC1D3H, MED24, FBXO47, DHRS13, FBXW10, PRPSAP2, NSF, MLX, ARL4D, CDK5RAP3, KPNB1, LGALS9B, SPOP, TBC1D26, CDRT15L2, SLFN12, MAPK7, COPZ2, KRTAP4-2, HOXB1, C17orf67, STXBP4, AATF, GIP, KCNJ12, TUBG2, SLC6A4, ZNF287, MPP2, GJD3, GRAP, EVI2A, PPP1R9B, PSMB3, KANSL1, B9D1, CHAD, MRPL45, SRSF1, MYO15A, SUPT6H, TADA2A, NME2, HSF5, DRC3, FBXL20, KSR1, KRT9, DLX4, TAC4, HOXB5, COX10, TMEM92, MRPS23, RPRML, KIF18B, CCL16, PDK2, OR4D1, NPEPPS, AARSD1, KIF2B, RSKR, RFFL, MMP28, KRTAP4-6, NLE1, GFAP, SEBOX, TSPOAP1, KRT12, PLEKHH3, KRT19, SPPL2C, CWC25, PROCA1, CCL15, MRPL10, MKS1, NOG, GSDMA, PHF12, RPL23A, GRN, FOXN1, MYCBPAP, CCL13, SARM1, HIGD1B, RPL19, GIT1, WNK4, TMIGD1, KRTAP3-1, KRT33B, TBKBP1, VAT1, TVP23B, NME1, PIPOX, CDRT4, TMEM101, LGALS9, TNFAIP1, SHMT1, NEUROD2, PTRH2, NCOR1, FZD2, TEKT3, CRLF3, MYL4, NGFR, KRT27, GRB7, CD300LG, KRTAP4-11, DDX52, USP22, KLHL10, KRT28, ASB16, ZNHIT3, ACSF2, SLC46A1, EPN2
